Paper: PMC4162396
Source: Rummagene, which extracts columns of genes from supplementary tables. Genes are given as human symbols even where the study used another organism, and not in the table's order.

Column: v1.xml-Table_1-Gene
Genes (60): ABCB11 ABCC1 ABCC2 ABCC8 ABCG2 ANTXR2 APOB AQP2 ATP13A2 ATP7B ATP8B1 ATXN3 AVP AVPR2 BSCL2 CASR CFTR COL1A1 DYSF EIF2AK3 FBN1 FGB GABRA1 GABRG2 GBA1 GJB1 GLA HEXA HFE HLA-A HTT INS INSR KCNH2 LDLR MPO NPC1 PKD2 PLP1 PMP22 PRKN PROC PROS1 PTH1R RET RHO RNF41 SERPINA1 SERPINC1 SERPINF2 SERPINH1 SERPINI1 SFTPC SGCA SGCE SLC4A1 TOR1A TYR VCP VWF
